Paper: PMC6834616
Source: Rummagene, which extracts columns of genes from supplementary tables. Genes are given as human symbols even where the study used another organism, and not in the table's order.

Column: 41467_2019_13027_MOESM4_ESM.xlsx-1_Gene_factors-Gene_factors_gene-factors_-_top_1_for_each_factor_is_highlighted
Caption: and DT-factor, which represents the latent biological structures in cell lines, and computed the **1**  Supplementary Data 1
Genes (1812): ABCA1, ABL1, ABL2, ACKR1, ACTR2, ACVR1, ACVR1B, ACVR1C, ACVR2A, ACVR2B, ACVRL1, ADAM17, ADAM29, ADAMTS15, ADAMTS18, ADAMTSL3, ADCK1, ADCK2, ADCK5, ADGRB1, ADGRB3, ADORA1, AGK, AIFM1, AIFM2, AIMP2, AIP, AKAP4, AKT1, AKT1S1, AKT2, AKT3, ALK, ALKBH1, ALKBH2, ALKBH3, ALMS1, ALPK1, ALPK2, ALPK3, AMH, AMHR2, ANAPC10, ANAPC11, ANAPC13, ANAPC2, ANAPC4, ANAPC5, ANAPC7, ANGPTL4, ANK1, ANK2, ANKK1, ANKRD29, APAF1, APC2, APH1A, APPL1, AR, ARAF, ARFRP1, ARID1A, ARIH2, ARL13B, ARL4C, ARL6, ARNT, ARNT2, ARPC5, ARRB1, ARRB2, ASAP1, ASCC1, ASH1L, ASH2L, ASPSCR1, ASXL1, ATF1, ATF2, ATF4, ATM, ATP8B1, ATR, ATRX, AURKA, AURKB, AURKC, AXIN1, AXIN2, AXL, B9D1, BACH1, BAD, BAG2, BAIAP2, BAP1, BARD1, BAX, BBC3, BBS2, BBS4, BBS7, BBS9, BCKDK, BCL2, BCL2L1, BCL2L11, BCL2L14, BCL6, BCL9, BCR, BDNF, BID, BIRC2, BIRC3, BIRC5, BLK, BLM, BMP1, BMP10, BMP15, BMP2, BMP2K, BMP4, BMP5, BMP6, BMP7, BMP8B, BMPR1A, BMPR1B, BMPR2, BMX, BOC, BRAF, BRCA1, BRD2, BRD3, BRD4, BRDT, BRIP1, BRSK1, BRSK2, BTC, BTK, BTRC, BUB1, BUB3, CAB39, CAB39L, CACYBP, CAD, CALM1, CALM2, CALM3, CALML3, CALML5, CALML6, CAMK1, CAMK1D, CAMK1G, CAMK2A, CAMK2B, CAMK2D, CAMK2G, CAMK4, CAMKK1, CAMKK2, CAMKV, CAMP, CAPG, CAPN1, CAPN2, CARD9, CARM1, CARS1, CASK, CASP1, CASP10, CASP2, CASP3, CASP4, CASP5, CASP6, CASP7, CASP8, CASP9, CBL, CBLB, CBLC, CCBE1, CCDC6, CCN4, CCNA1, CCNA2, CCNB1, CCNB3, CCND1, CCND2, CCND3, CCNE1, CCNE2, CCNG1, CCNG2, CCNH, CCR3, CCR7, CD109, CD14, CD248, CD40, CD47, CD82, CDC14A, CDC14B, CDC16, CDC20, CDC23, CDC25A, CDC25B, CDC25C, CDC27, CDC42, CDC42BPA, CDC42BPB, CDC42BPG, CDC6, CDC7, CDC73, CDCA8, CDH1, CDH20, CDH3, CDK1, CDK10, CDK11A, CDK17, CDK2, CDK4, CDK5, CDK6, CDK7, CDK8, CDK9, CDKL1, CDKL2, CDKL3, CDKL4, CDKL5, CDKN1B, CDKN2A, CDKN2B, CDKN2C, CDKN2D, CDON, CDT1, CENPA, CENPE, CEP290, CER1, CERK, CFL2, CFLAR, CHD3, CHD5, CHD8, CHEK1, CHEK2, CHIC2, CHL1, CHRM1, CHUK, CIB2, CIC, CILK1, CIRSR, CIT, CITED1, CLDN1, CLIP1, CLK1, CLK2, CLK3, CLK4, CLSPN, CLSTN1, CLTC, CNKSR1, CNKSR2, CNTN4, CNTN6, COL14A1, COL1A1, COL4A1, COL4A2, COL4A4, COL4A6, COMP, COP1, COQ8B, COX7A2L, CREB1, CREB3L2, CREBBP, CRK, CRKL, CSF1, CSF1R, CSF2RB, CSF3R, CSK, CSMD1, CSMD3, CSNK1A1, CSNK1A1L, CSNK1D, CSNK1E, CSNK1G1, CSNK1G2, CSNK1G3, CSNK2A1, CSNK2A2, CTBP1, CTBP2, CTNNA1, CTNNA2, CTNNA3, CTNNB1, CTNNBIP1, CUBN, CUL1, CUL2, CXCL12, CXCL8, CXCR4, CXXC4, CYLD, CYS1, DAAM1, DAAM2, DAPK1, DAPK2, DAPK3, DAXX, DBF4, DCC, DCLK1, DCLK2, DCLK3, DCN, DDB2, DDIT3, DDIT4, DDR1, DDR2, DDX23, DFFA, DFFB, DGKA, DGKB, DGKD, DGKE, DGKG, DGKH, DGKI, DGKQ, DGKZ, DHH, DIP2C, DKK1, DKK2, DKK3, DKK4, DLK1, DLL1, DLL3, DLL4, DMAP1, DMPK, DNAAF11, DNAH11, DNAH5, DNAH9, DNAI1, DOT1L, DPP3, DPP4, DSCAML1, DSTYK, DTX1, DTX2, DTX3, DTX3L, DTX4, DUSP1, DUSP10, DUSP14, DUSP16, DUSP2, DUSP3, DUSP4, DUSP5, DUSP6, DUSP7, DUSP8, DUSP9, DVL1, DVL2, DYRK1A, DYRK1B, DYRK2, DYRK3, E2F1, E2F2, E2F3, E2F4, E2F5, E2F6, E2F7, E2F8, E4F1, ECSIT, EDA, EDRF1, EEF2K, EFNB1, EFNB2, EGF, EGFL6, EGFR, EGLN1, EGLN3, EGR1, EHMT1, EHMT2, EI24, EIF2AK1, EIF2AK2, EIF2AK3, EIF2AK4, EIF2B5, EIF3J, EIF4A2, EIF4B, EIF4E, EIF4E1B, EIF4E2, EIF4EBP1, ELF3, ELF4, ELK1, ELK3, ELK4, ELOA, ELOB, ELOC, ELP1, EML4, ENDOD1, ENDOG, EP300, EPAS1, EPCAM, EPHA1, EPHA10, EPHA2, EPHA3, EPHA4, EPHA5, EPHA6, EPHA7, EPHA8, EPHB1, EPHB2, EPHB4, EPHB6, EPS8, ERBB2, ERBB3, ERBB4, ERC2, ERCC1, ERCC2, ERCC3, ERCC4, ERCC5, ERCC6, ERCC6L, EREG, ERGIC3, ERN1, ERN2, ERO1A, ESCO2, ESPL1, ESR1, ETFA, ETS1, EVL, EWSR1, EXO1, EXOC4, EXOC7, EXOG, EXT1, EXT2, EYA4, EZH1, EZH2, FADD, FAM20C, FANCA, FANCC, FANCD2, FANCE, FANCF, FANCG, FARP1, FARP2, FAS, FASLG, FASN, FASTK, FAT3, FBXL14, FBXW11, FBXW7, FER, FES, FGF1, FGF10, FGF11, FGF12, FGF13, FGF14, FGF16, FGF17, FGF18, FGF19, FGF2, FGF20, FGF21, FGF22, FGF23, FGF3, FGF4, FGF5, FGF6, FGF7, FGF8, FGF9, FGFR1, FGFR2, FGFR3, FGFR4, FGR, FH, FKBP1A, FLNA, FLNB, FLNC, FLOT1, FLOT2, FLT1, FLT3, FLT3LG, FLT4, FN1, FOS, FOSL1, FOXC1, FOXC2, FOXL2, FOXM1, FOXO1, FOXO3, FOXO4, FRAT2, FRK, FRZB, FST, FTO, FYB1, FYN, FZD1, FZD10, FZD2, FZD3, FZD4, FZD5, FZD6, FZD7, FZD8, FZD9, FZR1, GAB1, GABRA6, GADD45A, GADD45B, GADD45G, GAK, GALNS, GAS1, GATA1, GATA2, GATA3, GCK, GDF5, GDF6, GDF7, GDNF, GLI1, GLI2, GLI3, GMNN, GNA12, GNAQ, GNAS, GNG12, GRAP2, GRB10, GRB2, GRK1, GRK2, GRK3, GRK4, GRK5, GRK6, GRK7, GSK3A, GSK3B, GSTP1, GTSE1, GUCY1A2, GUCY2C, GUCY2D, GUCY2F, GYS1, GYS2, H1-5, H2AX, HABP4, HAPLN1, HASPIN, HAT1, HBEGF, HCK, HDAC1, HDAC11, HDAC2, HDAC3, HDAC4, HDAC5, HDAC6, HDAC7, HDAC8, HDAC9, HES1, HES5, HGF, HHIP, HIF1AN, HIF3A, HIPK1, HIPK2, HIPK3, HIPK4, HK1, HK2, HK3, HNF1A, HNF1B, HNRNPH2, HRAS, HSF4, HSP90AA1, HSP90AB1, HSP90B1, HSPA1A, HSPA1B, HSPA1L, HSPA2, HSPA6, HSPA8, HSPB8, HUNK, ICAM1, ICAM2, ICAM3, ICAM4, ID1, ID2, ID3, ID4, IDH1, IDH2, IDUA, IFNG, IFT172, IFT38, IFT57, IFT81, IFT88, IGF1, IGF1R, IGF2, IGF2R, IGFBP1, IGFBP2, IGFBP3, IGFBP4, IGFBP5, IHH, IKBKB, IKBKE, IKBKG, IL12RB1, IL18BP, IL1R1, IL1R2, IL1RAP, IL6, IL6ST, ILK, INCENP, INHBB, INHBC, INHBE, INPP4A, INPP5D, INPP5K, INPPL1, INSR, INSRR, INVS, IP6K1, IP6K2, IP6K3, IPMK, IPPK, IQCB1, IQGAP2, IRAK1, IRAK2, IRAK3, IRAK4, IRF3, IRS1, IRS2, IRS4, ITCH, ITGA2, ITGA2B, ITGA3, ITGA6, ITGAE, ITGAV, ITGB1, ITK, ITPK1, ITPKA, ITPKB, ITPKC, ITPR2, JADE1, JADE2, JADE3, JAG1, JAG2, JAK1, JAK2, JAK3, JARID2, JMJD1C, JMJD4, JMJD6, JMJD8, JUN, JUNB, JUND, JUP, KALRN, KAT2A, KAT2B, KAT5, KCNE1, KDM1A, KDM1B, KDM2A, KDM2B, KDM3A, KDM3B, KDM4A, KDM4B, KDM4C, KDM4D, KDM5A, KDM5B, KDM5C, KDM5D, KDM6A, KDM6B, KDM7A, KDR, KIF11, KIF15, KIF1B, KIF2C, KIF3A, KIF3B, KIFAP3, KISS1, KIT, KITLG, KLC3, KLHL4, KLK3, KMT5A, KMT5B, KMT5C, KNTC1, KRAS, KREMEN1, KREMEN2, KRT20, KRT71, KRT73, KRTCAP2, KRTCAP3, KSR2, LAMA1, LAMA3, LAMA4, LAMA5, LAMB1, LAMB2, LAMB3, LAMB4, LAMC1, LAMC2, LAMC3, LATS1, LATS2, LCK, LEF1, LEFTY1, LEFTY2, LFNG, LGR5, LGR6, LIMK1, LIMK2, LMTK1, LMTK2, LMTK3, LNX1, LRP2, LRP2BP, LRP5, LRP6, LRRK1, LRRK2, LTBP1, LTK, LYN, LZTS2, MACC1, MACROH2A2, MAD1L1, MAD2L1, MAD2L1BP, MAD2L2, MAK, MAML1, MAML2, MAML3, MAP2, MAP2K1, MAP2K2, MAP2K3, MAP2K4, MAP2K5, MAP2K6, MAP2K7, MAP3K1, MAP3K10, MAP3K11, MAP3K12, MAP3K13, MAP3K14, MAP3K15, MAP3K2, MAP3K3, MAP3K4, MAP3K5, MAP3K6, MAP3K7, MAP3K8, MAP3K9, MAP4K1, MAP4K2, MAP4K3, MAP4K4, MAP4K5, MAPK1, MAPK10, MAPK11, MAPK12, MAPK13, MAPK14, MAPK15, MAPK3, MAPK4, MAPK7, MAPK8, MAPK8IP1, MAPK8IP2, MAPK8IP3, MAPK9, MAPKAPK2, MAPKAPK3, MAPKAPK5, MAPRE1, MAPRE3, MAPT, MARK1, MARK2, MARK3, MARK4, MAST1, MAST2, MAST3, MAST4, MASTL, MATK, MAX, MBIP, MCC, MCF2L2, MCL1, MCM2, MCM3, MCM4, MCM5, MCM6, MCM7, MCM8, MDM2, MDM4, MECOM, MED12, MED12L, MEF2C, MELK, MEN1, MERTK, MET, MGMT, MGST1, MINK1, MITF, MKKS, MKNK1, MKNK2, MKRN2, MKS1, MLH1, MLH3, MLKL, MLST8, MMP1, MMP2, MMP7, MMP9, MOS, MPL, MRAS, MRE11, MSH2, MSH3, MSH6, MSN, MST1, MST1R, MTOR, MUC1, MUSK, MUTYH, MVP, MXD1, MXI1, MYC, MYCBP2, MYCN, MYD88, MYLK, MYLK2, MYLK4, MYO18B, MYO3A, MYO3B, MYT1, NBN, NCK2, NCOR1, NCOR2, NCSTN, NDC80, NDP, NDUFV3, NEDD9, NEK1, NEK10, NEK11, NEK2, NEK3, NEK4, NEK5, NEK6, NEK7, NEK8, NEK9, NF1, NF2, NFAT5, NFATC1, NFATC2, NFATC3, NFATC4, NFKB1, NFKB2, NFKBIA, NFKBIE, NGF, NKD1, NKD2, NLK, NODAL, NOG, NOS2, NOS3, NOSIP, NOSTRIN, NOTCH1, NOTCH2, NOTCH3, NOTCH4, NPHP1, NPHP3, NPHP4, NPM1, NPR1, NPR2, NR4A1, NRAS, NRBP1, NRBP2, NRG1, NRG2, NRG3, NRG4, NRK, NSD1, NSD2, NSD3, NTF3, NTHL1, NTRK1, NTRK2, NTRK3, NUAK1, NUAK2, NUF2, NUMA1, NUMB, NUMBL, NUP98, OBSCN, ODC1, OFD1, OGG1, OPRM1, OSR1, OXSR1, P2RX7, PAK1, PAK2, PAK3, PAK4, PAK5, PAK6, PALB2, PARD3, PARD6A, PARK7, PARP1, PARP10, PARP11, PARP12, PARP14, PARP15, PARP16, PARP3, PARP8, PARP9, PASK, PAX8, PBK, PBRM1, PCBD1, PCK1, PCK2, PCNA, PDE3A, PDE3B, PDE4D, PDGFA, PDGFB, PDGFRA, PDGFRB, PDGFRL, PDIK1L, PDK1, PDK2, PDK3, PDK4, PDPK1, PERP, PGF, PHF2, PHF8, PHIP, PHKA1, PHKA2, PHKB, PHKG1, PHKG2, PHLDB2, PHOX2A, PHOX2B, PI4K2A, PI4K2B, PI4KA, PI4KB, PIAS1, PIAS2, PIAS3, PIAS4, PIK3C2A, PIK3C2B, PIK3C2G, PIK3C3, PIK3CA, PIK3CB, PIK3CD, PIK3CG, PIK3R1, PIK3R2, PIK3R3, PIK3R4, PIK3R5, PIKFYVE, PIM1, PIM2, PIM3, PIN4, PINK1, PIP4K2C, PIP5K1A, PIP5K1B, PIP5K1C, PIP5KL1, PITX2, PIWIL1, PKD1, PKD2, PKDCC, PKHD1, PKLR, PKMYT1, PKN1, PKN2, PKN3, PKNOX1, PLA2G2A, PLCB1, PLCB2, PLCB3, PLCB4, PLCG1, PLCG2, PLCXD3, PLCZ1, PLD1, PLD6, PLK1, PLK2, PLK3, PLK4, PLXNB3, PMAIP1, PML, PMS1, PMS2, PNCK, PORCN, POU2F1, PPA1, PPA2, PPARD, PPARG, PPARGC1A, PPM1A, PPM1B, PPM1D, PPP1CA, PPP1CB, PPP1CC, PPP1R13B, PPP1R3A, PPP1R3B, PPP1R3C, PPP1R3D, PPP2CB, PPP2R1A, PPP2R1B, PPP2R5A, PPP2R5B, PPP2R5C, PPP2R5D, PPP2R5E, PPP3CA, PPP3CB, PPP3CC, PPP5C, PRCC, PRDM2, PRDM4, PRDM6, PRDM7, PRDM9, PRICKLE1, PRICKLE2, PRKAA2, PRKAB1, PRKAB2, PRKACA, PRKACB, PRKACG, PRKAG1, PRKAG2, PRKAG3, PRKAR1A, PRKAR1B, PRKAR2A, PRKAR2B, PRKCA, PRKCB, PRKCD, PRKCE, PRKCG, PRKCI, PRKCQ, PRKCZ, PRKD1, PRKD2, PRKD3, PRKG1, PRKG2, PRKN, PRKX, PROC, PRP4K, PRPF4, PSEN1, PSEN2, PSENEN, PSKH1, PSKH2, PSMC4, PSPH, PTCH1, PTCH2, PTCRA, PTEN, PTGS2, PTK2, PTK2B, PTK6, PTK7, PTN, PTPN1, PTPN11, PTPN13, PTPN14, PTPN3, PTPN5, PTPN6, PTPN7, PTPRA, PTPRD, PTPRF, PTPRG, PTPRJ, PTPRN2, PTPRR, PTPRS, PTPRT, PTPRU, PTTG1, PXK, PXN, PYGB, PYGL, PYGM, PYGO1, PYGO2, RAB23, RAC1, RAC3, RAD21, RAD50, RAD51, RAD52, RAD54L, RAD9A, RAD9B, RAET1E, RAET1L, RAF1, RALA, RALB, RALBP1, RALGDS, RANBP2, RAP1A, RAP1B, RAP1GAP, RAPGEF1, RAPGEF2, RAPGEF3, RAPGEF4, RARA, RARB, RASA1, RASA2, RASA3, RASGRF1, RASGRF2, RASGRP1, RASGRP2, RASGRP3, RASGRP4, RASSF1, RASSF5, RAVER2, RAX2, RB1, RBBP5, RBBP8, RBL1, RBL2, RBPJ, RBX1, RCHY1, REEP5, REL, RELA, RELB, RELCH, RET, RFC1, RFC2, RFC3, RFC4, RFC5, RFNG, RFX2, RHEB, RHO, RHOA, RHOC, RHOQ, RICTOR, RIOK1, RIOK2, RIOK3, RIPK1, RIPK2, RIPK3, RIPK4, RMI1, RNASEL, RNF213, RNF220, ROCK1, ROCK2, ROR1, ROR2, ROS1, RPA1, RPA2, RPA3, RPGR, RPGRIP1, RPGRIP1L, RPS6, RPS6KA1, RPS6KA2, RPS6KA3, RPS6KA4, RPS6KA5, RPS6KA6, RPS6KB1, RPS6KB2, RPS6KC1, RPS6KL1, RPTOR, RRAS, RRM1, RRM2, RRM2B, RSPO1, RUNX1, RUNX1T1, RUVBL1, RXRA, RXRB, RXRG, RYK, SBK1, SBK2, SCEL, SCYL1, SCYL2, SCYL3, SDHB, SEC31A, SENP2, SERPINB5, SERPINE1, SESN1, SESN2, SESN3, SETD1A, SETD1B, SETD2, SETD3, SETD4, SETD5, SETD6, SETD7, SETDB1, SETDB2, SETMAR, SFN, SFRP1, SFRP2, SFRP4, SFRP5, SGCB, SGK1, SGK2, SGK3, SGO1, SGO2, SH2B2, SH2D2A, SH2D7, SHC1, SHC2, SHC3, SHC4, SHH, SHISA5, SIAH1, SIK1, SIK2, SIK3, SIN3A, SIN3B, SIX4, SKP1, SKP2, SLC26A1, SLC29A1, SLC2A1, SLC2A4, SLC60A1, SLK, SMAD1, SMAD2, SMAD3, SMAD4, SMAD5, SMAD6, SMAD7, SMAD9, SMARCA4, SMARCB1, SMARCD1, SMARCE1, SMC1A, SMC1B, SMC3, SMG1, SMO, SMURF1, SMURF2, SMYD1, SMYD2, SMYD3, SMYD4, SMYD5, SNAI1, SNAI2, SNRK, SNTB1, SNW1, SNX25, SNX4, SOCS1, SOCS2, SOCS3, SOCS4, SORBS1, SOS1, SOS2, SOST, SOX17, SP1, SPC24, SPC25, SPEG, SPHK1, SPHK2, SPI1, SPINK1, SPINK5, SPINK6, SPINK7, SPINK8, SPINK9, SPRED1, SPTBN2, SRC, SREBF1, SRF, SRM, SRMS, SRPK1, SRPK2, SRPK3, SSBP1, SSBP2, SSH1, SSH2, SSTR1, SSTR3, SSTR5, ST13, STAG1, STAG2, STAM, STAT1, STAT3, STAT5A, STAT5B, STAT6, STEAP3, STK10, STK11, STK16, STK17A, STK17B, STK24, STK25, STK3, STK31, STK32A, STK32B, STK32C, STK33, STK35, STK36, STK38, STK38L, STK39, STK4, STK40, STKLD1, STMN1, STOML3, STRADB, STYK1, SUFU, SUV39H1, SUV39H2, SYK, SYMPK, TAF1, TAOK1, TAOK2, TAOK3, TBCK, TBK1, TBL1X, TBL1XR1, TBL1Y, TBX22, TBX3, TCF3, TCF4, TCF7, TCF7L1, TCF7L2, TEC, TECTA, TEK, TENT4B, TESK1, TESK2, TEX14, TFDP1, TFDP2, TFE3, TFG, TGFA, TGFB1, TGFB2, TGFB3, TGFBR1, TGFBR2, TGM3, THBS1, THBS2, THBS3, THBS4, TICAM1, TIE1, TIPARP, TIRAP, TLE1, TLK1, TLK2, TLL1, TLR1, TLR2, TLR3, TLR4, TLR5, TMEM67, TNF, TNFAIP3, TNFRSF10A, TNFRSF10B, TNFRSF10C, TNFRSF10D, TNFRSF1A, TNFRSF1B, TNFRSF8, TNFSF10, TNIK, TNK1, TNK2, TNKS, TNKS2, TNNI3K, TOE1, TOP1, TOP2A, TOP2B, TOP3B, TOPBP1, TOPORS, TP53, TP53AIP1, TP53BP1, TP53BP2, TP53I3, TP53RK, TP63, TP73, TPM3, TPR, TPX2, TRADD, TRAF1, TRAF2, TRAF3, TRAF3IP2, TRAF4, TRAF5, TRAF6, TRIB1, TRIB2, TRIB3, TRIM24, TRIM28, TRIM33, TRIO, TRIP10, TRPM6, TRPM7, TRRAP, TSC1, TSC2, TSHR, TSPAN8, TSPYL2, TSPYL5, TSSK2, TSSK3, TSSK4, TSSK6, TTBK1, TTBK2, TTC8, TTK, TTLL3, TTN, TWF1, TWIST1, TXK, TYK2, TYMS, TYRO3, UBE2B, UBE2C, UBR5, UCK2, UHMK1, UHRF2, ULK1, ULK2, ULK3, ULK4, UMPS, UPF1, UQCRC2, USP24, USP28, USP33, USP39, USP9X, UTY, VANGL1, VANGL2, VAV3, VBP1, VEGFA, VEGFB, VEGFC, VEGFD, VHL, VRK1, VRK2, VRK3, WASF2, WASL, WDR75, WEE1, WEE2, WHR1, WIF1, WNK1, WNK2, WNK3, WNK4, WNT1, WNT10A, WNT10B, WNT11, WNT16, WNT2, WNT2B, WNT3, WNT3A, WNT4, WNT5A, WNT5B, WNT6, WNT7A, WNT7B, WNT8A, WNT8B, WNT9A, WNT9B, WRN, WT1, WTAP, XIAP, XPA, XPC, XPNPEP3, XPO1, XRCC1, XRCC3, YES1, YME1L1, ZAP70, ZBTB16, ZBTB17, ZEB2, ZFYVE16, ZFYVE9, ZIC2, ZMAT3, ZNF217, ZNF668, ZNF703, ZNRD2, ZYX
